Paper: PMC4501846
Gene lists read by software from the paper's tables and supplementary files (Rummagene). Names were converted to human gene symbols, whatever the organism studied; row order is not kept.

Column: msb0011-0810-sd6.xlsx-Sheet1-Unnamed_2
Caption: S72E mutant exhibited a markedly reduced interaction with these proteins (Fig4E, and Supplementary Table **S5**)
Genes (1099): AARS1, ABCE1, ABCF1, ABCF2, ACACA, ACADVL, ACIN1, ACLY, ACTBL2, ACTG1, ACTN1, ACTN4, ACTR1A, ADO, ADRM1, AFF4, AFG3L2, AGK, AGL, AGO2, AHCY, AHNAK, AHNAK2, AIMP1, AIMP2, AKAP12, AKAP13, AKAP8, AKAP8L, ALDH18A1, ALDOA, ALYREF, ANKRD17, ANKRD28, ANLN, ANP32A, ANP32B, ANXA1, ANXA5, AP2B1, AP3B1, AP3D1, APOB, ARCN1, ARG1, ARGLU1, ARHGEF2, ARL1, ASCC3, ASNS, ATAD3A, ATAD3B, ATP13A1, ATP2A2, ATP5F1A, ATP5F1B, ATP5F1C, ATP5F1D, ATP5ME, ATP5PB, ATP5PD, ATP5PO, ATP6V1A, ATXN2L, BAG2, BAIAP2L1, BASP1, BCAP31, BCCIP, BCLAF1, BIRC2, BIRC6, BLMH, BLTP3A, BOLA2, BSG, BST2, BUB3, BYSL, BZW1, C1QBP, CAD, CALCOCO1, CALML5, CALU, CAND1, CANX, CAP1, CAPN2, CAPRIN1, CAPZA1, CAPZA2, CAPZB, CARHSP1, CARM1, CARMIL1, CARS1, CASP14, CAST, CAT, CBR1, CBS, CCAR1, CCAR2, CCDC124, CCDC47, CCT2, CCT3, CCT4, CCT5, CCT6A, CCT7, CCT8, CDC27, CDC37, CDC42EP1, CDIPT, CDKN2AIP, CDSN, CEP170, CEP290, CFL1, CHCHD3, CHD1, CHD4, CHERP, CHM, CHML, CIAPIN1, CKAP4, CKAP5, CKB, CLASRP, CLCN3, CLIC1, CLINT1, CLIP1, CLTA, CLTB, CLTC, CNN2, CNOT1, CNOT12, COASY, COG5, COLGALT1, COPA, COPB1, COPB2, COPE, COPG1, COPS3, CPNE3, CPS1, CPSF3, CPSF6, CPSF7, CPT1A, CRKL, CROCC, CSDE1, CSE1L, CSNK1A1, CSNK2A1, CSNK2A2, CSNK2B, CSRP2, CSTA, CSTB, CTH, CTNNA1, CTNNA2, CTNND1, CTPS1, CTPS2, CTTN, CUL1, CUL4A, CYC1, DAD1, DAP3, DCAF1, DCD, DCTN2, DCTN4, DDB1, DDOST, DDX1, DDX17, DDX20, DDX21, DDX23, DDX27, DDX46, DDX5, DDX6, DECR1, DEK, DHCR7, DHX15, DHX30, DHX36, DHX57, DHX8, DHX9, DIAPH1, DKC1, DLAT, DLD, DLST, DNAJA1, DNAJA2, DNAJA3, DNAJB11, DNAJC10, DNAJC13, DNAJC7, DNAJC9, DNM2, DNPEP, DOCK5, DPM1, DPYSL2, DPYSL4, DRG1, DROSHA, DSC1, DSC3, DSG1, DSP, DST, DUSP23, DUT, DYNC1H1, DYNC1I2, DYNC1LI1, DYNC1LI2, DYNLL1, ECHS1, EDC4, EEA1, EEF1A2, EEF1B2, EEF1D, EEF1E1, EEF1G, EEF2, EFTUD2, EGFR, EIF2B1, EIF2B3, EIF2B4, EIF2B5, EIF2S1, EIF2S2, EIF3A, EIF3B, EIF3D, EIF3E, EIF3F, EIF3G, EIF3H, EIF3I, EIF3J, EIF3K, EIF3M, EIF4A3, EIF4B, EIF4E, EIF4G1, EIF4G2, EIF4G3, EIF5B, EIF6, ELOB, ELOC, ELP1, ELP2, EMD, ENO1, ENTR1, ENY2, EPB41L1, EPPK1, EPRS1, EPS15L1, ERH, ERLIN1, ERO1A, ERP44, ESYT1, ESYT2, ETF1, EWSR1, EXOC1, EXOC2, EXOC3, EXOC4, EXOC5, EXOC7, EXOSC10, EXOSC2, EXOSC4, EXOSC7, EXOSC9, EZR, FABP5, FAM120A, FARP2, FARSA, FARSB, FASN, FAT1, FAU, FBXO21, FBXO22, FBXO3, FBXO31, FHL2, FHL3, FIP1L1, FLII, FLNA, FLNB, FLNC, FN3KRP, FNBP4, FOXK1, FSCN1, FTH1, FUBP1, FUS, G3BP1, G3BP2, G6PD, GADD45GIP1, GANAB, GAPDH, GAPVD1, GART, GBF1, GCLM, GCN1, GDA, GDI1, GDI2, GEMIN4, GEMIN5, GET4, GFPT1, GGCT, GIGYF2, GLOD4, GLRX3, GMDS, GMPS, GNL1, GNL3, GOLGA2, GOLGA4, GOT2, GPATCH8, GPD2, GPI, GPX4, GRWD1, GSDMA, GSPT1, GSR, GTF2I, GTPBP4, GYS1, H1-0, H1-10, H1-5, H4C1, HACD3, HADHA, HADHB, HAX1, HCFC1, HDAC10, HDAC2, HDAC6, HDGF, HDLBP, HKDC1, HLA-A, HLTF, HNRNPA0, HNRNPA2B1, HNRNPAB, HNRNPD, HNRNPF, HNRNPH3, HNRNPK, HNRNPL, HNRNPM, HNRNPR, HNRNPU, HNRNPUL1, HPRT1, HSD17B10, HSD17B4, HSP90AA1, HSP90AB1, HSP90B1, HSPA14, HSPA2, HSPA4, HSPA4L, HSPA5, HSPA8, HSPA9, HSPB1, HSPD1, HSPH1, HTATSF1, HUWE1, HYOU1, IAH1, IARS1, IDE, IGF2BP1, IGF2BP3, ILF2, ILF3, IMMT, IMPDH2, IPO5, IPO7, IPO9, IQGAP1, ISOC1, ISOC2, ISYNA1, ITGA3, ITGB1, ITGB4, ITPK1, ITPR1, JUP, KANK2, KARS1, KHDRBS1, KHSRP, KIF2A, KIF2C, KPNA2, KPNB1, KRT18, KRT2, KRT6B, KTN1, LAMA5, LAMB1, LAMP2, LANCL1, LANCL2, LARP1, LARP4, LARP4B, LARS1, LDHA, LDHB, LEO1, LETM1, LGALS1, LGALS3BP, LIMCH1, LMNA, LMNB1, LONP1, LRBA, LRPPRC, LRRC1, LRRC40, LRRC47, LRRC59, LRRFIP1, LSM12, LSM14A, LTN1, LTV1, LYPLA2, LYSMD2, LYZ, MACF1, MAGEB2, MAGED2, MAP1S, MAP4, MAP7, MARCKS, MASTL, MAT2A, MAT2B, MATR3, MCM2, MCM3, MCM4, MCM5, MCM6, MCM7, MCMBP, MFAP1, MIF, MMS19, MON2, MOV10, MRE11, MRPL11, MRPL14, MRPL24, MRPL37, MRPL43, MRPL49, MRPL9, MRPS22, MRPS23, MRPS27, MRPS30, MRPS9, MSH2, MSH6, MSI2, MSN, MT-CO2, MT-ND5, MTCL1, MTDH, MTHFD1, MTHFD1L, MTOR, MTREX, MVP, MYBBP1A, MYD88, MYH10, MYH14, MYH9, MYL6, MYO1C, MYO1E, MYOF, MYPN, NAA15, NACA, NAP1L1, NARS1, NASP, NBAS, NCAPD2, NCAPH, NCBP1, NCKAP1, NDUFA13, NDUFB3, NDUFS1, NDUFS3, NEFM, NEMF, NFKB2, NKTR, NMT1, NNMT, NOLC1, NONO, NPM1, NRBP1, NSF, NSUN2, NT5C2, NTAQ1, NUBP1, NUBP2, NUCLEOLIN, NUDC, NUDT16L1, NUDT21, NUFIP2, NUMA1, NUP155, NUP210, NUP214, NUP93, OGDH, OGFR, OGT, OPA1, OR4C16, OSBPL1A, P4HB, PA2G4, PABPC4, PAICS, PALLD, PANK4, PAPSS1, PARD3, PARK7, PARP1, PCBP1, PCBP2, PCMT1, PCNA, PDAP1, PDCD4, PDCD6, PDCD6IP, PDE12, PDE3A, PDHA1, PDHB, PDHX, PDIA3, PDIA4, PDIA6, PDLIM5, PDS5A, PEBP1, PEF1, PELO, PES1, PFAS, PFDN2, PFKM, PFKP, PFN1, PFN2, PGK1, PGLS, PHB1, PHB2, PHF8, PHGDH, PIP, PITHD1, PKM, PKP1, PKP3, PLD3, PLOD1, PLPBP, PLS3, PM20D2, PNN, PNP, PNPLA6, PNPT1, PODXL, POLDIP2, POLRMT, POP1, POR, PPA1, PPFIA1, PPIA, PPIB, PPM1G, PPP2R1A, PPP2R2A, PPP6R1, PPP6R3, PRDX1, PRDX2, PRDX3, PRDX4, PRDX5, PRDX6, PRKAR1A, PRKAR2A, PRKCI, PRKCSH, PRKDC, PRMT1, PRMT3, PRMT5, PRPF19, PRPF40A, PRPF6, PRPF8, PRRC2B, PRRC2C, PSAT1, PSIP1, PSMA1, PSMA2, PSMA3, PSMA4, PSMA5, PSMA6, PSMA7, PSMB1, PSMB2, PSMB3, PSMB4, PSMB5, PSMB6, PSMB7, PSMC1, PSMC2, PSMC3, PSMC4, PSMC5, PSMC6, PSMD1, PSMD11, PSMD12, PSMD13, PSMD14, PSMD2, PSMD3, PSMD4, PSMD6, PSMD7, PSMD8, PSME1, PSME2, PSME3, PTBP1, PTCD3, PTER, PTGR1, PTMA, PTPN11, PTPRF, PUF60, PURA, PUS7, PYGL, PYGM, RAB10, RAB14, RAB1A, RAB7A, RABGGTA, RACK1, RAD50, RAI14, RALY, RAN, RANBP1, RANBP10, RANGAP1, RARS1, RBBP7, RBM17, RBM25, RBM39, RBM6, RBM7, RBMX, RCC2, RCN1, RCN2, RCN3, RDX, RECQL, RFC1, RICTOR, RILP, RIMOC1, RNF123, RNGTT, ROCK2, RPA1, RPAP3, RPL10, RPL10A, RPL11, RPL12, RPL13, RPL13A, RPL14, RPL15, RPL17, RPL18, RPL18A, RPL19, RPL21, RPL22, RPL23, RPL23A, RPL24, RPL26, RPL27, RPL27A, RPL28, RPL29, RPL3, RPL30, RPL31, RPL32, RPL34, RPL35, RPL35A, RPL36, RPL36A, RPL37A, RPL38, RPL4, RPL5, RPL6, RPL7, RPL7A, RPL8, RPL9, RPLP1, RPLP2, RPN1, RPN2, RPS10, RPS11, RPS12, RPS13, RPS14, RPS15, RPS15A, RPS16, RPS18, RPS19, RPS2, RPS20, RPS21, RPS23, RPS24, RPS25, RPS27, RPS28, RPS29, RPS3, RPS3A, RPS4X, RPS5, RPS6, RPS7, RPS8, RPS9, RRBP1, RRM1, RRP12, RTCB, RTF2, RTN1, RTN3, RTN4, RTRAF, RUVBL1, RUVBL2, S100A4, S100A6, S100A8, S100A9, SAMHD1, SAP18, SAP30BP, SART1, SART3, SBSN, SCRIB, SDC1, SDF4, SDHA, SEC16A, SEC23A, SEC23B, SEC24C, SEC31A, SEC61A1, SEC61B, SEC63, SELENOM, SEMG1, SERBP1, SERPINB1, SERPINB12, SERPINB5, SERPINB6, SERPINB8, SET, SF1, SF3A1, SF3A2, SF3A3, SF3B1, SF3B2, SF3B3, SFN, SFPQ, SFXN1, SGPL1, SH3BP4, SHMT2, SHROOM3, SHTN1, SIAH1, SKP1, SLC16A1, SLC16A3, SLC1A5, SLC25A1, SLC25A10, SLC25A11, SLC25A12, SLC25A13, SLC25A19, SLC25A3, SLC25A4, SLC25A5, SLC25A6, SLC27A2, SLC2A1, SLC30A1, SLC38A1, SLC38A2, SLC39A14, SLC3A2, SLC4A1AP, SLC7A5, SLIRP, SMAP1, SMC1A, SMC2, SMC3, SMC4, SND1, SNRNP200, SNRPA, SNRPA1, SNRPB2, SNRPC, SNRPD1, SNRPD2, SNRPD3, SNRPE, SNRPG, SNX1, SNX2, SNX6, SNX9, SPCS2, SPR, SPTAN1, SPTBN1, SPTLC1, SQOR, SQSTM1, SRP14, SRP54, SRP68, SRP72, SRP9, SRPK1, SRPRA, SRRM2, SRRT, SRSF3, SRSF7, SSB, SSBP1, SSR1, SSR4, SSRP1, STAT1, STAT3, STIP1, STOML2, SUB1, SUPT16H, SYNCRIP, TAF15, TAGLN2, TARS1, TBK1, TCERG1, TCOF1, TCP1, TECR, TFG, TFIP11, TFRC, TGM1, TGM3, THOP1, THRAP3, TIMM50, TKT, TLN1, TMEM109, TMEM33, TMEM9, TMEM9B, TMPO, TNPO1, TNS3, TOE1, TOP1, TOP2A, TOP2B, TPI1, TPM3, TPM4, TPP2, TPR, TRAF2, TRAM1, TRAP1, TRIM25, TRIM28, TRIM29, TRIM33, TRMT1, TSN, TSR1, TTN, TUBA4A, TUBAL3, TUBB, TUBB3, TUBB4B, TUBB6, TUBGCP2, TUBGCP3, TXLNA, TXLNG, TXN, TXNDC12, TXNDC17, TXNDC5, TXNL1, TXNRD1, U2AF1, U2AF2, U2SURP, UBA1, UBA2, UBA6, UBAP2, UBAP2L, UBE2L6, UBR4, UBR5, UBTF, UGGT1, UGP2, UNC45A, UPF1, UQCRC2, USP10, USP24, USP39, USP5, USP7, USP9X, VAPB, VARS1, VASP, VCP, VDAC1, VDAC2, VIM, VPS13C, VPS35, VWA8, WAPL, WARS1, WASF2, WASHC4, WDCP, WDR77, WNK1, WRNIP1, XIAP, XPO1, XPO5, XPO7, XPOT, XRCC5, XRCC6, XRN2, YARS1, YBX1, YTHDC2, YTHDF2, YWHAB, YWHAE, YWHAG, YWHAQ, YWHAZ, ZC3H15, ZC3H18, ZC3HAV1, ZC3HAV1L, ZCCHC8, ZNF207, ZNF622, ZW10, ZYX

Column: msb0011-0810-sd4.xlsx-Sheet1-Unnamed_6
Caption: stimulation (Wilcoxon test, P = 7.63e-15) than the increase in Ser/Thr phosphorylation (Supplementary Fig **S3**)
Genes (27): AMFR, CBL, CBLB, CNOT4, HECTD1, HUWE1, IRF2BP1, MDM2, MYCBP2, NEDD4, PELI1, RAD18, RBBP6, RING1, RLIM, RNF2, RNF20, RNF34, RNF8, SYVN1, TRAF2, TRIM33, TTC3, UBR4, UBR5, XIAP, ZNRF2
